Paper: PMC11341476
Gene lists read by software from the paper's tables and supplementary files (Rummagene). Names were converted to human gene symbols, whatever the organism studied; row order is not kept.

Column: fimmu-15-1379480.nxml-Table_1-Protein; Table_1.xlsx-Table3-External_validation_between_hypothyroidism_and_plasma_proteins
Genes (25): CHRD, TAFA3, ALKBH2, CDH11, ADAM17, TIGIT, COX7A2L, LAG3, EXOSC3, DEFB112, CXCL13, LAT, CRTAM, B2M, CRH, TMEM52, IFNL3, FGF2, CXCL10, ZFP91, VAMP1, NENF, TSSK1B, DNAJC18, CXCL9

Column: Table_1.xlsx-Table8-Unnamed_2
Genes (86): CLNK, VAV3, FOXE1, ICOS, TPO, AGO2, SH2B3, NTRK1, LPP, TRAT1, WDR41, IFIH1, ADCY9, TNFSF8, HIVEP2, CAPZB, C1QTNF6, SASH1, SLC48A1, CD226, CHRNA9, UBASH3A, RAB5C, POLR1C, ITPK1, FAM227A, MRE11, TMEM182, MUC22, CD44, NINJ2, FAT3, GALK1, STAT4, RAD51B, INPP5B, SYN2, PTPN22, BACH2, PCSK7, TMOD1, NRG1, NFATC1, CORO2A, ACAP1, ADGRD2, HIBCH, SPATA13, PDE4A, IL2RA, SYT6, C12orf42, AMPD3, IL4R, INSR, RAVER2, APOBR, TBX21, VDAC1, ANO1, MACIR, ZZZ3, SLFN12L, NEK6, SIVA1, NR3C1, TLR3, HLA-DPB1, PALM2AKAP2, FLT3, ART3, DIO1, FHL5, THADA, FAM47E-STBD1, PDE8B, MICA, PHF20L1, SKAP2, PDE10A, PTPN2, NOD2, IRF5, GLIS3, TSHR, ARID5B
